Paper: PMC8526206
Gene lists read by software from the paper's tables and supplementary files (Rummagene). Names were converted to human gene symbols, whatever the organism studied; row order is not kept.

Column: 9949777.f1.docx-5-ID
Caption: S1: list of abbreviations. S2: list of detailed search syntax for each database  Click here for additional data file
Genes (17): PSMD1 RPS13 RPS15 RPS16 RPS17 RPS18 RPS19 RPS20 RPS21 RPS23 RPS24 RPS25 RPS26 RPS27 RPS28 RPS29 RPS5
